Paper: PMC12631607
Gene lists read by software from the paper's tables and supplementary files (Rummagene). Names were converted to human gene symbols, whatever the organism studied; row order is not kept.

Column: DataSheet1.docx-3-Symbol
Genes (14): ACTA1, CCL24, CXCR2, IL1RN, IL36G, MMP12, MMP9, MYH1, MYH2, MYH4, MYH6, MYH7, MYL1, SELL

Column: DataSheet1.docx-4-Symbol
Genes (9): CCL24, CSF3R, CXCR2, IL1R2, IL1RN, IL36G, MMP12, MMP9, SELL
